Paper: PMC12919020
Gene lists read by software from the paper's tables and supplementary files (Rummagene). Names were converted to human gene symbols, whatever the organism studied; row order is not kept.

Column: media-4.xlsx-Fig_7-Naïve_B
Genes (44): ADK AFF3 BACH2 BANK1 BCL11A C1orf162 CAMK2D CCSER1 CD19 CD22 CD37 CD52 CD72 CD74 CD79B COL19A1 FCER2 FCMR FCRL1 FOXP1 HVCN1 IFITM3 KHDRBS2 KLF2 LIMD2 LTB MT-ATP6 MT-CYB NIBAN3 RALGPS2 RCSD1 RIPOR2 RPS4Y1 S1PR1 SELL SMC6 SNX2 STX7 TLE5 TSTD1 UCP2 VPREB3 WARS1 ZCCHC7
